Paper: PMC7984452
Source: Rummagene, which extracts columns of genes from supplementary tables. Genes are given as human symbols even where the study used another organism, and not in the table's order.

Column: ALL-76-751-s003.docx-0-Specificity
Caption: Immunophenotyping was performed by using optimal concentrations of directly conjugated monoclonal antibodies (Table **S1**)  Supplementary Material  Click here for additional data file
Genes (17): CD33, CD8A, CD4, CD28, NT5E, CD19, CD38, PECAM1, CD27, SELL, ENTPD1, MME, CD5, PTPRC, CR2, IL7R, CD24
